Paper: PMC5440024
Source: Rummagene, which extracts columns of genes from supplementary tables. Genes are given as human symbols even where the study used another organism, and not in the table's order.

Column: DB160962SupplementaryData4.xlsx-List_FPKM_txt-Supplemental_Table_3
Caption: Supplementary Table 3
Genes (41): AHCTF1 AQR ATP5F1A ATP5MF C11orf65 CHKA CLTC COPB1 COX6B1 COX6C COX7A2 DPP3 ERCC1 GBF1 GLIS3 GPR142 GPR3 GPR75 GRK5 HOOK1 HSPA5 IMMT KCNJ6 LRRN1 MAP2K2 MFF MIEF1 NCKAP5L NEUROD1 PDE1C PDX1 PES1 PPP2CA PTBP1 RPS6KB1 RPS6KB2 SEC23B SPRY2 WFS1 YPEL4 ZNRF1
